Gene lists read by software from the paper's tables and supplementary files (Rummagene). Names were converted to human gene symbols, whatever the organism studied; row order is not kept.

Genes (845): ACAT2, ACLY, ACO1, ACTB, ACTC1, ACTN1, ADAMTS18, ADAMTS6, ADD2, ADGRL2, ADM, AGO2, AGPAT5, AHDC1, AIF1L, AK4, AKAP12, AKIRIN1, ALCAM, ALPL, AMIGO2, AMOT, ANK2, ANKRD1, ANKS1A, ANP32E, ANXA2, ANXA3, AP1S1, AP1S2, AP2B1, AP2M1, AP2S1, APELA, APLNR, APOC1, APOE, APRT, ARHGAP28, ARHGAP29, ARHGDIB, ARL4A, ARL5A, ARL6IP1, ARL6IP5, ARLN, ARMCX2, ARSL, ASRGL1, ATP1A1, ATP1B1, ATP1B3, ATP2B1, ATP5F1E, ATP5ME, ATP5PD, AZIN1, B2M, B3GNT2, B3GNT7, BAMBI, BBX, BCL2L11, BCOR, BEND4, BEX1, BEX2, BICD1, BID, BLOC1S1, BMP4, BMPR1A, BOC, BST2, C12orf75, C1GALT1, C1QBP, C1orf105, C1orf115, C1orf21, CA12, CACNA2D2, CACYBP, CADM1, CALD1, CALM2, CAMK2N1, CANX, CAPN2, CAPN6, CARHSP1, CAST, CBR1, CBX3, CCBE1, CCDC167, CCDC3, CCDC80, CCN1, CCND1, CCNI, CCT2, CCT3, CCT5, CCT6A, CD24, CD320, CD47, CD55, CD9, CD99, CDH11, CDH2, CDH3, CDK6, CDKN3, CDON, CEBPZ, CENPF, CENPV, CEP290, CERT1, CETN2, CETN3, CFAP95, CGNL1, CHCHD10, CHCHD2, CHD9, CHMP2A, CHMP3, CHORDC1, CIMAP3, CIRBP, CKAP2, CKB, CLCN5, CLDN10, CLINT1, CLTC, CLU, CNDP2, CNTNAP2, COA4, COCH, COL21A1, COL2A1, COL3A1, COL4A1, COL5A2, COL6A1, COL6A3, COMMD1, COMT, COTL1, COX7A2, COXFA4, CPE, CRABP1, CRABP2, CREG1, CRIPTO, CRMP1, CSRP1, CST3, CTHRC1, CTNNB1, CTNNBL1, CTSB, CTSC, CTSL, CTSV, CTTNBP2, CXADR, CXCL12, CXCL14, CXCR4, CXXC5, CYP2S1, DAAM1, DACT1, DCLK1, DCN, DCPH1, DCTN3, DCUN1D5, DDAH2, DDX1, DDX21, DDX39A, DEK, DENR, DESI2, DGCR6, DHCR24, DHRS7, DIO3, DLX5, DMD, DMKN, DNAJA2, DNAJC1, DNMT3B, DOK4, DPPA4, DRC11, DSP, DSTN, DYNC1I2, EBPL, ECI2, EDNRB, EEF1E1, EGLN3, EIF1AX, EIF2S3, EIF3B, EIF3J, EIF4A1, EIF4EBP1, ELK3, ELMO1, ELOVL6, EMB, ENC1, ENO1, ENO2, ENY2, EPB41L2, EPCAM, EPHA4, EPHB6, EPSTI1, ERGIC3, ERP27, ESRP1, ETS1, ETV4, EVX1, EZR, FABP5, FADS1, FAM184A, FAM20A, FAM89A, FAM89B, FARP1, FBL, FBLN1, FCF1, FERMT1, FGF13, FGF2, FHOD3, FJX1, FKBP4, FLRT3, FNBP1L, FOXH1, FREM2, FRG1, FRMD6, FST, FSTL1, FTH1, FTL, FUT8, FXR1, G3BP1, GABARAP, GABRB3, GABRP, GAL, GALNT1, GALNT10, GALNT6, GALNT7, GATA3, GCHFR, GCLM, GDF6, GFPT1, GFRA1, GGCT, GGH, GLB1, GLDC, GLI3, GLO1, GLTP, GNAI2, GNG5, GNL3, GOSR2, GPATCH4, GPC3, GPRC5B, GREB1L, GRID2, GSE1, GSTO1, GTF2H5, GTF2I, GUCY1A1, GYPC, H1-3, H2AJ, H2AZ1, H2AZ2, H4C3, HAND1, HAPLN1, HELLS, HERC5, HES1, HK1, HLA-A, HLA-B, HLA-DQB1, HLA-DRB1, HMGA1, HMGA2, HMGB1, HMGB3, HMGCR, HMGCS1, HMX1, HNMT, HNRNPAB, HNRNPC, HNRNPM, HOMER3, HPGD, HSD17B4, HSP90AA1, HSP90AB1, HSP90B1, HSPA4, HSPA5, HSPA9, HSPB1, HSPD1, HSPE1, HTRA1, HYOU1, IARS1, ID1, ID3, ID4, IDH1, IDH2, IDI1, IER2, IER3, IFI16, IFT57, IFTAP, IGDCC3, IGF1, IGFBP2, IGFBP5, IGFBP7, IGSF3, IL6ST, ILK, IMPA2, INKA1, IPO5, IRS4, IRX3, ISYNA1, ITGA2, ITGA3, ITGA6, ITGAV, ITGB5, ITM2B, ITM2C, ITPRID2, JADE1, JAKMIP2, JARID2, JUN, JUP, KANK1, KAT7, KCNE5, KCNMA1, KCNMB4, KCTD1, KCTD12, KDM6B, KDR, KHDRBS3, KIAA1217, KIF1A, KIF26B, KIFAP3, KLF3, KRT18, KRT7, KRT8, KTN1, L1TD1, LAMA1, LAMB1, LAMC1, LAPTM4A, LARP1, LCP1, LEFTY2, LEPROT, LGALS1, LGR4, LHFPL6, LIMCH1, LIN28A, LIX1, LMO4, LPL, LRATD2, LRP2, LSM4, LUM, LYAR, LYN, LYPD6, LYPD6B, MACIR, MAF, MAGED2, MAML2, MAP1B, MAP3K1, MAP4K4, MCM5, MCTS1, MDFI, MDK, MDN1, MECOM, MEIS2, MEST, METTL9, MEX3A, MGMT, MGST1, MICOS13, MID1, MIF, MIMS2, MINDY2, MKRN1, MMD, MMP2, MMP9, MPDZ, MPHOSPH6, MRC2, MRPL40, MRPS34, MRS2, MSH2, MSMO1, MSRB2, MT-ATP8, MT-CO3, MT-ND4L, MT-ND6, MT1G, MT2A, MTA3, MTCH1, MTHFD2, MXD4, MXRA5, MYBL2, MYL12B, MYL7, MYLK, MYO6, NAE1, NAMPT, NANOG, NANOS3, NAP1L1, NARS1, NASP, NAV2, NDN, NDUFA11, NDUFA13, NDUFAB1, NDUFB1, NDUFC1, NECTIN2, NEFM, NELFE, NES, NET1, NETO2, NFE2L3, NIPA1, NIPA2, NKX1-2, NLGN4X, NMT1, NMU, NOL4L, NOL7, NOP16, NPC2, NPM1, NQO1, NQO2, NR6A1, NREP, NRP1, NRP2, NSA2, NTS, NUCLEOLIN, NUDT1, OAT, OAZ1, OST4, P3H2, PA2G4, PABPC4, PALLD, PALM2AKAP2, PALM3, PAPSS1, PAQR8, PARP1, PARVA, PBK, PCDH10, PCDH17, PCDH18, PCDH7, PCLAF, PCOLCE, PCSK1N, PDE3A, PDHB, PDK1, PDPN, PEG10, PERP, PFN2, PHACTR2, PHC1, PHC2, PHGDH, PIM2, PKDCC, PKIB, PKIG, PKP2, PLA2G2A, PLAAT3, PLBD1, PLD3, PLPP1, PLPP3, PLPPR5, PLS3, PLSCR5, PMAIP1, PMP22, PNP, PODXL, POLR3G, POU5F1, POU5F1B, PPDPF, PPFIBP1, PPIC, PPM1N, PPP1R12A, PPP1R14B, PRDM1, PRDX1, PRDX2, PRDX3, PRDX4, PRDX5, PRKAR2B, PRMT2, PRODH, PRPS1, PRRT4, PRSS12, PRSS23, PRTG, PSIP1, PSMA5, PSMB1, PSMB4, PSMD14, PSRC1, PTBP3, PTCH1, PTCHD1, PTGES3, PTMA, PTN, PTPN12, PTPRF, PTPRZ1, PYCARD, PYDC1, QDPR, QPRT, RAB11FIP1, RAB13, RAB15, RAB31, RAB3B, RAI14, RALY, RAP1B, RARRES2, RBFOX2, RBMX, RBPMS2, RCC2, RDX, RELN, RESF1, REST, REXO2, RGS5, RHOU, RIMS2, RND3, RNF7, ROR1, RPL17, RPL36A, RPL37A, RPL8, RPRM, RPS21, RPS24, RPS27, RPS29, RPUSD3, RRAS2, RTN3, RUNX1T1, RUVBL1, RYBP, S100A10, S100A11, S100A13, SALL1, SALL4, SAP18, SAT1, SCNN1A, SDC2, SDC3, SDK1, SEC11C, SELENOW, SEMA5A, SEMA6A, SEPHS1, SEPTIN7, SERINC5, SERPINB9, SERPINE2, SESN3, SET, SFRP1, SFRP2, SGK1, SH3KBP1, SH3YL1, SHISAL2B, SKIL, SLC16A1, SLC16A10, SLC1A3, SLC25A3, SLC25A4, SLC2A3, SLC39A1, SLC3A2, SLC44A1, SLC7A11, SLC7A3, SLC7A5, SLC7A8, SLCO2A1, SLIRP, SMARCA2, SNRPN, SNX2, SNX3, SOCS1, SOCS2, SOCS4, SORT1, SOX17, SOX2, SOX4, SOX9, SPARC, SPART, SPP1, SPRY2, SPRY4, SPTBN1, SQLE, SQSTM1, SRC, SRM, SRSF8, ST13, ST6GALNAC3, STIL, STIP1, STK26, STMN1, STMP1, SUCLA2, SUCO, SULF2, SUMO1, SV2A, TANC1, TANC2, TAX1BP3, TBCA, TCEA1, TCEAL2, TCEAL8, TCEAL9, TCF4, TCIM, TDG, TECR, TENM4, TERF1, TET1, TFAP2C, TFPI, TGFBI, THY1, TIMCC, TKT, TLE1, TLE3, TLE4, TLN2, TMBIM4, TMBIM6, TMEM106C, TMEM54, TMEM64, TMEM97, TMPRSS11E, TMSB10, TMT1A, TNC, TNFRSF21, TNNT1, TNRC18, TNRC6B, TNS3, TOMM7, TOP2A, TP53BP2, TPD52, TPD52L1, TPM1, TPM3, TPST2, TRIL, TRIM24, TRIM55, TRIM71, TRIML2, TRIOBP, TRNP1, TSC22D1, TSLIG3A, TSPAN5, TSPAN6, TTC3, TUBA1A, TUBB, TUBB2A, TUBB2B, TUBB4B, TUT4, TWIST1, U2SURP, UBE2E3, UBE2S, UBL3, UCHL1, UGP2, UNC119, UNC5C, UQCR11, UQCRH, UQCRQ, USP14, USP28, USP44, VCAN, VIM, VPS28, VRTN, VSNL1, WARS1, WASF1, WASL, WDHD1, WDR43, WDR77, WFDC2, WIPF1, WLS, WNT5B, WNT9B, WWTR1, XBP1, YARS1, YWHAZ, ZFP36L1, ZFP42, ZNF281, ZNF385A, ZNF428, ZNF462, ZNF503, ZNF521, ZNF608, ZNHIT1, ZSCAN10
Column: media-1.xlsx-maturing-gene

Genes (1153): AACS, AATF, ABCD4, ABCG2, ABRACL, ACAT2, ACO1, ACTC1, ACTG1, ACTG2, ACTN4, ACVR1, ADAMTS18, ADAMTS19, ADAMTS6, ADAMTS9, ADGRL2, ADI1, ADSS2, AFAP1, AFDN, AGL, AGPAT4, AHCYL1, AK4, AKAP1, AKAP12, AKAP7, AKAP9, AKIRIN1, ALCAM, ALPL, AMD1, AMOT, AMOTL1, AMOTL2, ANGPTL4, ANKRD1, ANKRD11, ANKRD18B, ANKS1A, ANOS1, ANP32A, ANXA3, APCDD1, APLP2, APP, APRT, ARF6, ARFGEF1, ARHGAP28, ARHGAP42, ARHGEF10, ARID1B, ARID5B, ARL4D, ARL5A, ARL6IP1, ARL6IP5, ARL8A, ARPC1A, ARPC2, ARPP19, ASRGL1, ATG3, ATOX1, ATP11A, ATP13A2, ATP1A1, ATP1B1, ATP2B1, ATP2B4, ATP5F1E, ATP5MC2, ATP5MC3, ATP5ME, ATP5MK, ATP6V0E2, ATP6V1C2, ATP6V1G1, ATP6V1H, ATP8A1, ATRAID, ATRX, ATXN2, B2M, B3GNT2, B3GNT7, BAMBI, BARD1, BASP1, BAZ1A, BBX, BCAT1, BCOR, BEND4, BEX1, BEX2, BEX3, BFAR, BICD1, BIN1, BLOC1S1, BMP4, BNC2, BOC, BOD1L1, BOLA3, BPNT2, BPTF, BRWD3, BSG, BST2, BTBD3, BTF3L4, BUB1B, BZW2, C11orf96, C12orf57, C19orf53, C1GALT1, C1QBP, C1orf105, C1orf115, C1orf21, C8orf76, CA2, CA8, CABLES1, CACNA2D2, CADM1, CALD1, CALM1, CAMK2D, CAMK2N1, CAP1, CAPG, CAPN13, CAPN2, CAPNS1, CAPRIN1, CARHSP1, CAST, CASTOR2, CBFA2T2, CBX3, CCBE1, CCDC12, CCDC167, CCDC28B, CCDC3, CCDC34, CCDC6, CCDC71L, CCDC80, CCDC85B, CCN1, CCND1, CCND2, CD24, CD320, CD81, CD9, CD99, CDC14B, CDC26, CDCA7, CDH1, CDH11, CDH2, CDK2AP1, CDK6, CDKN1C, CDKN3, CDO1, CDV3, CEBPZ, CECR2, CEMIP2, CEP135, CEP170, CERS6, CERT1, CFAP95, CFAP97, CFDP1, CFLAR, CGN, CGNL1, CHCHD10, CHD6, CHD9, CHI3L2, CHST2, CIB1, CILK1, CIMAP3, CIP2A, CKAP4, CKAP5, CKB, CLCN5, CLDN10, CLDN7, CLIC1, CLPX, CLSTN1, CLSTN2, CLSTN3, CLU, CMIP, CNIH4, CNN3, CNTNAP2, COA6, COL14A1, COL18A1, COL1A1, COL23A1, COL2A1, COL3A1, COL4A1, COL4A2, COL4A6, COL5A2, COL9A2, COMMD1, COX17, COX20, COXFA4, CPE, CRABP1, CRABP2, CREG1, CRHBP, CRIPTO, CRYM, CSNK1E, CSRP1, CSRP2, CSTB, CTHRC1, CTNNAL1, CTNNB1, CTSC, CTSL, CTTNBP2, CXADR, CXCL12, CXCR4, CXXC5, CYB5A, CYB5B, CYBA, CYCS, CYP2S1, DAAM1, DACT1, DCPH1, DCTN5, DDHD1, DDIT4, DDIT4L, DDX24, DDX5, DEK, DGKD, DIAPH1, DIO3, DIPK1B, DLGAP5, DLX5, DMD, DMKN, DNAJA1, DNAJA2, DNAJB6, DNMT3B, DOCK11, DOCK2, DOK4, DPPA4, DPYSL2, DR1, DST, DUSP14, DUSP6, DUT, DYNC1H1, EBP, ECE1, EDN1, EDNRB, EEIG2, EFEMP1, EFNA1, EI24, EID1, EIF1B, EIF2AK2, EIF2S2, EIF3E, EIF3M, EIF4A1, EIF5A, ELOVL6, EMB, EMP2, ENO2, ENPP1, ENSA, ENY2, EPAS1, EPB41L2, EPB41L3, EPB41L4A, EPB41L5, EPCAM, EPHB4, EPHB6, ERBB3, ERG28, ERMN, ERP29, ESCO1, ESD, ESRP1, ETS1, ETV4, ETV5, EZR, F2RL1, FABP5, FADS1, FADS2, FAM13A, FAM162A, FAM20A, FAM222B, FAM89A, FAT3, FBLN1, FDFT1, FDPS, FDX1, FGF13, FGFR1, FIS1, FJX1, FKBP1A, FLNA, FLNB, FLOT1, FLRT3, FLT1, FMNL2, FN1, FNBP1L, FNDC4, FNIP2, FOXN3, FOXP1, FRAS1, FRAT2, FREM2, FRMD6, FST, FTH1, FTL, FUT8, FXR1, FXYD6, G6PC3, GABRA3, GABRP, GADD45A, GAL, GALNT1, GAPDH, GARRE1, GATA3, GATAD2A, GCA, GDF6, GGCT, GJA1, GLB1, GLDC, GLG1, GLI3, GLIPR2, GLO1, GLUL, GMPR, GMPS, GNAL, GNAQ, GNAS, GNG4, GOLM1, GOSR2, GPAM, GPBP1L1, GPC3, GPRC5A, GPRC5B, GPX1, GPX2, GREB1L, GRK5, GSN, GSTA1, GSTA2, GSTA4, GSTM3, GSTO1, GSTP1, GTF2I, GUCY1A1, H1-10, H2AJ, H2AX, H3-3A, HABP4, HAND1, HAPLN1, HAS2, HEBP1, HEBP2, HELLS, HERC5, HES1, HEY1, HIKESHI, HINT1, HIVEP1, HK1, HLA-A, HLA-C, HLA-DQB1, HMGA2, HMGB1, HMGB3, HMGCS1, HMGN1, HMGN2, HNRNPM, HOXB6, HPGD, HS6ST1, HSP90B1, HSPA5, HSPA8, HSPB1, HTRA1, HUS1, HUWE1, HYCC1, ID1, ID2, ID3, IDH2, IDI1, IER2, IFI16, IFITM2, IFT57, IGDCC3, IGF1, IGFBP2, IGFBP3, IGFBP5, IGFBP7, IGFBPL1, IL17RD, IL6ST, ILF2, IMPA2, INO80D, IRAG1, IRS4, IRX1, ISL1, ITFG1, ITGA6, ITGA9, ITGB5, ITLN2, ITM2C, IVNS1ABP, JARID2, JTB, JUP, KANK3, KCNMA1, KCTD12, KDELR1, KDM3B, KDR, KIAA1217, KIF14, KIF1C, KIF21A, KIF3A, KIF5B, KIF9, KIFAP3, KIT, KLF4, KLF7, KLHDC2, KLHL18, KMT2C, KRT10, KRT18, KRT19, KRT8, L1TD1, LACTB, LAMA1, LAMA4, LAMB1, LAMP1, LAMTOR4, LAMTOR5, LAPTM4A, LARP7, LBH, LCP1, LDHA, LDHB, LDLRAP1, LEFTY2, LEPROT, LGALS1, LHFPL6, LIMCH1, LIMD2, LIX1, LMNA, LMO4, LPAR4, LPAR6, LPL, LPP, LRAT, LRATD2, LRP4, LRPAP1, LRRC23, LRRC59, LRRFIP1, LUC7L3, LUM, LYPD6, LYPD6B, LYPLA1, MACIR, MACROH2A1, MAD2L2, MAFB, MAGED1, MAGI3, MAML2, MAN1C1, MAN2A1, MAP4, MAPK1IP1L, MARCKS, MARK1, MAST2, MBP, MCL1, MDH1, MDK, MDN1, MEIS1, MEIS2, MEST, METTL9, MFGE8, MGAT5, MGST1, MGST3, MICOS10, MID2, MIMS2, MINDY2, MKRN1, MLEC, MLXIP, MMD, MMP2, MMP9, MORC4, MORF4L2, MOSPD1, MRPL18, MRPL52, MSH2, MSMO1, MSN, MSX1, MT-ATP8, MT-CO1, MT-ND5, MTA3, MXRA5, MYBL2, MYL12A, MYL6, MYL9, MYO10, NANOG, NANOS3, NAV2, NCBP2, NCBP2AS2, NCKAP1, NCOA7, NDUFA3, NDUFA5, NDUFAB1, NDUFAF7, NDUFAF8, NDUFB4, NDUFS2, NECAB1, NECTIN2, NEFM, NES, NETO2, NFE2L3, NFIB, NFKB2, NHERF1, NHP2, NIFK, NIPA2, NKX1-2, NME1, NME4, NMT2, NMU, NOL4L, NOP10, NOP58, NOTCH3, NPC2, NPM1, NR2F6, NRBP1, NRCAM, NRIP1, NRK, NRP1, NRP2, NSMAF, NT5C2, NT5C3B, NTS, NUDT11, NUDT15, NUDT3, OAT, OCIAD2, OCLN, ODC1, OLFML3, ORAI1, OSBPL3, OST4, OTUD4, P2RY6, PA2G4, PABIR3, PAFAH1B1, PAFAH1B3, PAIP2B, PALLD, PALM2AKAP2, PAPSS1, PAPSS2, PAQR8, PARK7, PARP1, PAWR, PCDH1, PCDH17, PCDH7, PCLAF, PCP4L1, PCSK1N, PDCD2, PDCD5, PDGFB, PDHB, PDIA3, PDK1, PDLIM1, PDLIM2, PDPN, PEA15, PEG10, PEMT, PFN2, PGRMC1, PHF14, PHGDH, PHKA1, PHLDA3, PHTF2, PIK3R2, PIM1, PIM2, PKIB, PKP2, PLA2G2A, PLAAT3, PLBD1, PLD3, PLEKHA1, PLK1, PLOD1, PLPP1, PLPP2, PLPP3, PLS3, PMAIP1, PMEPA1, PMF1, PMP22, PNP, PNRC2, PODXL, POLK, POLR1F, POLR2G, POLR2L, POLR3G, POSTN, POU5F1, POU5F1B, PPFIBP1, PPID, PPM1B, PPM1N, PPP1R12A, PPP1R14B, PPP1R2, PPP1R3B, PPP1R9A, PPP2R5A, PQBP1, PRDM1, PRDX1, PRDX4, PRDX6, PRELID1, PREPL, PRKAB2, PRKAR2B, PRKX, PRMT2, PRODH, PROM1, PRP4K, PRR13, PRR15, PRRC2B, PRRX1, PSAP, PSEN2, PSIP1, PSMA5, PSMA7, PSMB2, PSMD8, PSME1, PSME2, PSRC1, PSTPIP2, PTAR1, PTCHD1, PTK7, PTMA, PTN, PTPN12, PTPRD, PTPRZ1, PTTG1, PUM1, PVR, PWWP3B, PXDN, PXN, PYCARD, PYDC1, PYGB, QSER1, RAB11B, RAB13, RAB15, RAB1A, RAB3B, RAB5A, RAB6A, RAD51, RAI14, RALY, RAMP1, RAN, RANBP1, RAPGEF2, RARRES2, RASD1, RASGRP1, RASSF2, RASSF8, RBM24, RBM3, RBPJ, RBPMS2, RCAN3, RCC2, RCN2, RDX, RERE, REST, REXO2, RGS5, RHOBTB3, RHOC, RHOU, RIMS2, RIPOR2, RIT1, RMND1, RNASEH2B, RNASET2, RNF11, RNF187, RNF214, ROGDI, ROR1, RPA1, RPA3, RPL22L1, RPL26L1, RPL27, RPL36, RPL36AL, RPL38, RPL6, RPS10, RPS26, RPS27, RPS27L, RPS29, RPS6KA5, RPUSD3, RRAS2, RRM1, RRP9, RSRC2, RTL8C, RTN3, RTN4, RUFY1, RUNX1T1, RYBP, S100A10, S100A11, S100A13, S100A6, SACS, SAMD11, SAP18, SAT1, SC5D, SCARB2, SCG3, SCG5, SCGB3A2, SCPEP1, SCRN1, SDC2, SDC4, SDF2L1, SEC63, SELENOM, SELENON, SEM1, SENP2, SEPHS1, SEPTIN6, SEPTIN7, SERBP1, SERINC5, SERPINE2, SESN3, SFRP1, SFRP2, SFT2D2, SFXN1, SGCB, SGCE, SGK1, SH3BGRL3, SH3BP4, SH3KBP1, SHISAL2B, SHTN1, SIGIRR, SIGMAR1, SINHCAF, SIPA1L1, SIPA1L2, SLC12A2, SLC16A10, SLC16A2, SLC1A3, SLC1A5, SLC25A1, SLC25A13, SLC25A16, SLC25A29, SLC25A37, SLC25A4, SLC25A44, SLC25A5, SLC38A1, SLC3A2, SLC44A1, SLC4A8, SLC6A6, SLC7A1, SLC7A3, SLC7A8, SLC8A1, SLCO2A1, SLIRP, SLTM, SMAGP, SMARCA2, SMARCA4, SMCHD1, SMS, SNAPC1, SNRPD1, SNRPF, SNRPN, SNX10, SNX2, SNX24, SNX3, SOCS2, SOCS4, SOWAHD, SOX11, SOX15, SOX17, SOX2, SOX4, SOX7, SOX9, SPARC, SPART, SPATA6, SPATS2L, SPCS1, SPINT1, SPRY2, SPSB2, SPTLC2, SQLE, SRC, SRGAP1, SRI, SRM, SRP9, SRSF7, SRSF9, SSB, SSU72, ST6GAL1, ST8SIA6, STK17A, STK26, STK39, STMN1, STOM, STOX2, SUCLA2, SUCLG1, SUCO, SUDS3, SUMO1, SV2A, SYDE2, SYNCRIP, SYNE2, TAC3, TAGLN, TAGLN2, TBC1D14, TBCB, TBX3, TCEA1, TCEAL3, TCEAL4, TCEAL9, TCF4, TCF7L1, TCF7L2, TCHP, TCIM, TCP1, TCP11L1, TECR, TENM3, TENM4, TENT5B, TERF1, TES, TET1, TFAP2A, TFAP2C, TFCP2L1, TGFBI, TGIF2, THY1, THYN1, TIAM1, TIMMDC1, TLE4, TLE5, TM7SF2, TMED9, TMEM123, TMEM131L, TMEM14A, TMEM170A, TMEM184B, TMEM256, TMEM47, TMEM51, TMEM54, TMEM59, TMEM60, TMEM63A, TMEM64, TMEM97, TMPRSS11E, TMSB4X, TMX3, TNFRSF12A, TNK2, TNNT1, TNRC6C, TOMM7, TP53BP2, TP53I3, TPD52, TPI1, TPM4, TPST2, TRAM2, TRIM2, TRIM28, TRIM44, TRIM5, TRIM55, TRIR, TRNP1, TRPC5, TSC22D1, TSC22D3, TSPAN13, TSPAN18, TSPAN3, TSPAN5, TUBA1A, TUBB2A, TUBB2B, TUBGCP2, TUFT1, TWIST1, TXN, TXNDC12, TXNDC17, TYMS, UBE2B, UBE2Q2, UBTD1, UCHL1, UGCG, UGP2, ULK1, UNC119, UNC5B, UNC5C, UPP1, UQCC5, UQCRC1, UQCRH, USP22, USP28, USP32, USP44, UXS1, VAMP8, VAT1, VCAN, VDAC2, VIM, VPS35, VPS36, VWA1, WASL, WDFY2, WDHD1, WDR1, WDR55, WFDC2, WLS, WNT2, WNT3, WNT5B, WNT6, WWTR1, YBX3, YIF1A, YPEL3, YPEL5, YTHDC1, YWHAZ, YY1AP1, ZBTB10, ZBTB44, ZFAND6, ZFHX3, ZFP36L1, ZFP36L2, ZHX2, ZNF217, ZNF326, ZNF428, ZNF462, ZNF486, ZNF638, ZNF66, ZYX
Column: media-1.xlsx-PGC-LC-gene

Genes (720): ABRACL, ABRAXAS1, ACAA2, ACAT2, ACTA2, ACTC1, ADAM19, ADAMTS1, ADAMTS9, ADGRA2, ADNP2, AGTRAP, AHCYL1, AKAP13, ALCAM, ALDH1A2, ALDH2, AMIGO2, AMOT, ANGPT2, ANKS1A, ANTXR1, ANXA2, ANXA3, AP1M2, AP1S1, AP1S2, APELA, APLNR, APOC1, APOE, APP, ARHGAP5, ARL4C, ARPC2, ART5, ASRGL1, ATF3, ATP2B4, ATP5IF1, ATP5MC1, ATP5ME, ATP5PD, AURKB, B2M, B3GNT2, BAALC, BAG2, BAMBI, BASP1, BCL7C, BEX1, BEX2, BICD1, BID, BMP2, BMP4, BMPER, BOC, BPNT2, BTF3L4, BUB1B, BZW1, C11orf96, C1GALT1, C1QBP, C1orf21, CACNA2D2, CACYBP, CADM1, CALCB, CALD1, CALM2, CALR, CALU, CARHSP1, CBR1, CCDC34, CCDC80, CCDC88A, CCDC90B, CCNB1, CCND1, CCND2, CD9, CD99, CDC14B, CDC20, CDCA7L, CDH11, CDH2, CDH3, CDK6, CDKN1C, CDX4, CEBPZ, CENPP, CENPU, CENPV, CEP126, CERT1, CFAP298, CHD3, CHD7, CHSY1, CIBAR1, CKAP4, CKS1B, CLDN10, CLDN4, CLDN6, CLDN7, CLSTN2, CNN1, CNN3, CNOT2, CNTFR, COL11A1, COL1A1, COL1A2, COL27A1, COL4A1, COL4A2, COL4A5, COL5A1, COL6A1, COL6A2, COL6A3, COL6A6, COMMD6, COMT, COPB2, CORO1C, COX17, COX20, COX7C, CPXM1, CRABP1, CRB2, CRHBP, CRIPTO, CRMP1, CRYBA4, CRYM, CTHRC1, CTSB, CTSL, CTSV, CTTNBP2, CXADR, CXCL14, CXXC5, CYB5A, CYP1B1, CYP2S1, DAB2, DACT3, DAG1, DCHS1, DCLK1, DCPH1, DDR2, DEK, DIAPH2, DKK1, DLG1, DLGAP5, DLK1, DMKN, DNAJC3, DNMT3B, DOK4, DPPA4, DUSP6, DUT, DYRK2, EBP, EDIL3, EDNRB, EEF1E1, EFNB1, EFNB2, EHD3, EID1, EIF4A1, EIF6, ELAPOR2, ELK3, ELOVL6, EMB, EMC10, EMP3, ENAH, ENC1, EPCAM, EPHA4, EPRS1, ERBB3, ESRP1, ETV4, EVA1B, EVL, EVX1, EXT1, EZR, F11R, FADS1, FAM13A, FAM162A, FAM89A, FAT4, FBN1, FERMT1, FERMT2, FEZ1, FGF10, FLRT2, FLRT3, FLT1, FN1, FNBP1L, FNDC3A, FNDC3B, FNIP2, FRAS1, FREM2, FRMD6, FSCN1, FTH1, FTL, FYN, GABRB3, GABRP, GADD45G, GALNT1, GAS1, GATA4, GCHFR, GFRA1, GGCT, GGT1, GLI3, GLRX, GNAS, GNG5, GOLGB1, GOLIM4, GOLM1, GPC6, GPX7, GREB1, GTF3A, H2AZ1, H4C3, HAND1, HAND2, HAPLN1, HDLBP, HELLS, HEY1, HGF, HLA-A, HLA-DQB1, HMGA2, HMGCR, HMMR, HNRNPF, HOMER3, HOOK2, HOXA10, HOXA11, HOXA13, HOXA7, HOXA9, HOXB5, HOXB6, HOXB7, HOXB8, HOXB9, HOXC6, HOXC8, HOXC9, HOXD10, HOXD11, HOXD9, HPGD, HS3ST1, HS3ST3A1, HSP90B1, HSPA5, HSPB1, HSPE1, HTRA1, IARS1, ID1, ID2, ID3, ID4, IER2, IER3, IFI27L2, IGDCC3, IGF2BP1, IGFBP2, IGFBP7, IQGAP1, ISG15, ISL1, ISM1, ISYNA1, ITGA5, ITGA6, ITGAV, ITGB1, ITM2C, ITPR1, JAG1, JPT1, JTB, JUP, KAT7, KCNMB4, KCTD12, KDELR1, KDM6B, KDR, KHDRBS3, KIF1A, KIF5C, KPNA2, KRT18, KRT7, KTN1, L1TD1, LAMA1, LAMB1, LAPTM4A, LAPTM4B, LCP1, LDLR, LEF1, LEFTY2, LGR4, LHFPL2, LIFR, LIPG, LOXL1, LOXL2, LPGAT1, LPL, LRFN5, LRRFIP1, LRRN1, LSM4, LSM6, LSM8, LUM, LY6E, LYPLA1, LZTS1, MACIR, MACROH2A1, MAF, MAGED1, MAGED2, MAGI3, MAL2, MAML3, MAN1A1, MAP1B, MAP7, MARCKS, MARVELD3, MCM3, MCM5, MDK, MDN1, MEIS2, MESD, MESP1, MEST, MFGE8, MGST1, MIA3, MID1, MIF, MLEC, MLLT3, MPPED2, MRC2, MRPL11, MRPS18C, MRPS9, MSN, MSX2, MT-CO1, MT-ND2, MT-ND3, MT2A, MTDH, MTPN, MXD4, MXRA7, MYBL2, MYL12A, MYL12B, MYL4, MYL9, MYO1B, MYOCD, NANOG, NARS1, NAV2, NCAM1, NDRG2, NDUFA13, NDUFA3, NDUFA6, NDUFAB1, NDUFB1, NECTIN2, NEDD9, NEFL, NETO2, NEXN, NFE2L3, NHERF1, NICOL1, NID2, NIPBL, NKX1-2, NLN, NME4, NOP58, NOPCHAP1, NPC2, NPFF, NPY, NPY1R, NQO2, NRP1, NRP2, NTM, NTRK3, NTS, NUCB2, OAF, OAT, OCIAD2, OLA1, OMD, ORAI2, OSBPL8, P4HA1, PABPC4, PAG1, PALLD, PARP1, PAWR, PCDH10, PCDH17, PCDH19, PCDH7, PCNA, PCOLCE, PCSK1N, PDCD2, PDCD4, PDGFRA, PDIA3, PDIA4, PDIA6, PDLIM5, PERP, PFKP, PGF, PHF6, PHGDH, PHLDA3, PIM2, PITX1, PITX2, PLA2G2A, PLAAT3, PLEKHO1, PLIN2, PLK1, PLK2, PLOD2, PLPP1, PLPP2, PLPP3, PLS3, PMAIP1, PMEPA1, PMP22, PNP, PODXL, POLR3G, POU5F1, PPA1, PPIB, PPIC, PPP1CB, PPP1R14A, PPP1R2, PPP2R3A, PPP3CA, PRCP, PRDX6, PRICKLE1, PRKG1, PRLR, PRPH, PRRX1, PRSS12, PRSS8, PRTG, PSIP1, PTCH1, PTMS, PTN, PTPN14, PTPRD, PTPRF, PTPRZ1, PXDN, PYCARD, QSER1, RAB15, RAB25, RAB31, RAB3B, RAP1B, RARRES2, RASGRP1, RASL10B, RASSF8, RBFA, RBM47, RCC2, RCN1, RCOR3, RDX, RESF1, RGS2, RGS4, RGS5, RHOBTB3, ROBO2, ROR1, RPL17, RPL22L1, RPL37, RPL38, RPRM, RPS21, RPS27, RPS28, RPS29, RPS7, RRAS2, RRBP1, RSPO2, RSPO3, RTN3, RTRAF, S100A10, S1PR3, SACS, SALL4, SAMD1, SAP18, SAT1, SCG3, SDF2L1, SEC11C, SEC31A, SELENBP1, SEMA6D, SEPHS1, SEPTIN11, SEPTIN7, SEPTIN9, SERPINB9, SERPINH1, SESN3, SETBP1, SEZ6L2, SFRP1, SFRP2, SGK1, SH2D4A, SH3BGRL3, SH3PXD2A, SH3YL1, SHD, SIPA1L2, SLC16A10, SLC25A4, SLC25A5, SLC38A1, SLC39A2, SLC39A8, SLC3A2, SLC7A3, SLC7A8, SLIRP, SMAD9, SMAGP, SNAI1, SNAI2, SNF8, SNX2, SOX12, SOX17, SOX4, SPARC, SPATS2L, SPINT1, SPINT2, SPRED2, SPRY4, SSR1, ST3GAL1, ST3GAL6, ST6GALNAC3, STOM, STT3B, SULF1, SVIL, SYNM, SYT7, TAGLN2, TARS1, TAX1BP1, TBC1D1, TBX3, TBX4, TCAF1, TCEA1, TCIM, TENM4, TENT5A, TERF1, TERF2IP, TFAP2A, TFAP2C, THBS1, TIMCC, TIMP1, TIMP3, TLE1, TLE3, TMEM106C, TMEM123, TMEM229A, TMEM54, TMEM88, TMEM98, TMOD1, TMSB4X, TNC, TNFRSF12A, TNIK, TOP1, TOP2B, TPD52, TPM2, TPM4, TPST1, TPST2, TRAM2, TRIM44, TRIML2, TRMT112, TRPA1, TRPM7, TSC22D2, TSPAN3, TSPAN5, TSPAN6, TSTD1, TTC3, TUBA1A, TUBA1C, TUBB2A, TUBB2B, TWIST1, TXLNG, TXN, UACA, UBB, UBE2C, UBE2H, UBE2R2, UGP2, UNC119, UNC5B, UNC5C, UNG, UPP1, USP28, VAMP7, VAMP8, VAT1, VCAN, VCP, VIM, VRTN, WNT5A, WNT5B, WNT6, WWC2, ZEB2, ZFAND6, ZFP42, ZNF318, ZNF503, ZNF516
Column: media-1.xlsx-advM-LC-gene

Genes (8): CLDN10, ISL1, NANOG, SOX17, SOX2, TBXT, TFAP2A, TFAP2C
Column: media-2.xlsx-antibodies_and_RNA_scope_probes-List_of_antibodies_and_RNAscope_probes_used_in_this_study

Paper: PMC11257495 (part 2 of 2)
